Paper: PMC8892282
Source: Rummagene, which extracts columns of genes from supplementary tables. Genes are given as human symbols even where the study used another organism, and not in the table's order.

Column: pnas.2114456119.sd03.xlsx-GL261-Ensembl_gene_y
Genes (337): KCNQ4 CD47 HCN2 CADM4 CDH13 KCNQ2 CD34 CPM PLP1 TENM2 RPN1 SLC8A2 ICAM1 CNTN4 EPHA4 TMX4 SORCS2 SLC12A2 PRNP GJA1 PLXNA4 IGSF1 ITGB1 BCAM GPNMB ACE CDC50A ATP13A1 TMEM65 ITGA4 HSPA8 GPM6A C3 LRTM2 TM9SF3 HLA-DQB2 GABRG2 SV2B CA4 IGF1R SLC22A23 SLC4A10 HEPACAM NECTIN3 KCNA2 SLC39A12 NFASC SLC17A6 CEMIP2 PLPP3 ADAM22 NUP210 NCAM1 PIGT GRIN2B GABBR2 SORT1 SEMA7A KCNMA1 LYNX1 SLC16A1 CA14 LSAMP TENM4 ATRN TTYH1 BST2 GRM5 NEO1 IGSF3 GABRB3 CNTNAP1 NCAM2 UNC5C ELFN2 AQP4 PRRT3 HSP90AB1 HSP90AA1 ROBO1 IGSF8 ITGB8 PTGFRN ITFG1 FAM171B PLXNA2 LAMP5 ANO6 PLPPR4 ATP1B2 LRRTM1 SCARB2 CLPTM1 SEMA4A ATP1A3 NRCAM GPR37L1 ATP1B3 PODXL2 CNR1 DPP10 ITGAM GRIA1 FCGR2B ITGB2 THY1 MAGT1 LMBRD1 CELSR2 SIRPA CADM3 SLC3A2 PLXNB2 TMX3 ADCY5 SLITRK1 F2 SCN2A GRM3 PILRB SV2C GRM1 ANXA1 P4HB EPHA5 PLXND1 IGSF21 NECTIN1 SLC7A1 GGT7 PROM1 NEGR1 SLC6A3 NT5E CD276 SLC1A3 HLA-DRB5 ASTN1 SLC17A7 RTN4RL2 ALCAM ITGA1 CNTN3 VCAM1 TPBG NLGN2 TSPAN2 GRIN1 DAG1 OMG SLC39A6 TFRC SLC9A1 CD82 STT3B MOG SLC4A1 SLC14A1 LMAN2 CDH10 SLC6A17 ICAM5 EPHB3 BCAN GGT1 SLC39A10 ENTPD2 HLA-DMB CSPG5 SLC6A9 ADGRL1 ADCY9 CNTFR GRIA2 SUSD2 FXYD1 SMPDL3B L1CAM KCNJ10 SLITRK5 HCN1 CFL1 PTPRA DPP6 CHL1 CBARP ADAM11 PRRT2 CACNG2 UBAC2 ATP2B1 PTPRN SCN1A GABBR1 PLXNC1 SLC8A1 PTPRC TMEM132E LRRC8A CADM1 MAG SLC44A1 BMPR2 OPALIN ATP2B2 F3 NTNG2 KCNA1 CSPG4 PRRT1 HSPA2 SEZ6L2 PTPRD NTRK3 SLC6A11 CDH11 CLDN11 ATP1A1 LAMP1 LINGO1 TTYH3 PTPRJ TRPV2 PTPRF SLC12A6 FOLH1 NLGN3 GRM2 SLC1A2 ITGA5 NRXN1 GRM7 SLC6A1 PCDHGA4 ADAM23 GDPD2 ITGAV ATP2B4 JAM3 CNTN2 APP HYAL2 GJC3 SCN4B PLXNA1 SLC32A1 PTPRN2 CDH2 ANPEP GPRC5B MCAM ADGRL3 LRFN3 HSPA5 SV2A CXADR PTPRS FAT4 INSR SLC44A2 ADCY3 ITGA3 SLC4A4 HLA-A CNTN6 SCAMP5 SCN2B CD81 PLXNB1 SLC27A1 NTRK2 CD200 LRFN1 SLC6A7 NECTIN2 CACNG3 TMEM245 LRRC4B SYP HLA-DQA1 NTNG1 GABRA1 ALPL GRIA3 CD44 ATP1B1 SLC38A2 CNTNAP2 LRRC8C KREMEN1 CKAP4 ANXA5 GPR158 BSG GPM6B EFNB1 FAM171A2 TM7SF3 KCNA4 SORCS3 SLC2A13 PAM CACNG8 GDPD5 ACHE EPHB2 ITGA6 LRRC4C ANXA2 KCNA6 CADM2 CD109 NRXN3 LRRC19 STX1A NTM NPTN SLC2A3 SLC7A5 TSPAN7 LY6H ATP1A2 CYBB ENPP6 NCSTN SLC2A1 EMB SDK2 LRP1 PTPRZ1 BRS3 RNF150 SLC4A3 CNTN1 ROBO2 SLC12A5 GRM8

Column: pnas.2114456119.sd03.xlsx-GL261-HGNC_symbol
Genes (345): APMAP CRELD1 KREMEN1 SIRPA PRRT2 SORCS2 NRCAM NT5E PTPRN2 CELSR2 EPHB2 ENPP6 SLC4A10 PROM1 GABRB3 TMEM132E THY1 SLC44A2 SLC6A11 CDH11 GABBR1 SLC16A1 MOG NTRK2 SORCS3 CNTN2 GRM8 ITGAM SLC6A17 CD276 SEMA7A LMAN2 ADGRL1 GRM1 LRRC8A LY6H BCAN GDPD5 TMEM245 ANPEP SLC7A5 SLC12A6 ENTPD2 ITGA4 GRM7 ATP2B2 GABRG2 PLPP3 MCAM TSPAN7 HSPA5 CACNG8 TMEM163 CD82 SLC6A9 LRRC19 IGF1R CADM3 HLA-DMB TMEM120A BRS3 SEMA4A NTNG1 SMPDL3B NTNG2 SDK2 ITGAV FAM234A SLC12A2 CNTNAP2 SCN2B LRFN1 ATP1A1 LYNX1 CADM4 FXYD1 CFL1 SV2C CLDN11 PTPRN GABRA1 ANXA2 LAMP5 CACNG2 SLC2A1 CD109 NRXN3 KCNA4 SLC3A2 GPNMB ASTN1 NECTIN2 NUP210 CEMIP2 ATP1B3 IGSF8 SLC44A1 GRIN2B TENM2 BST2 FOLH1 KCNA6 MAG NCSTN BMPR2 CDC50A ALCAM ADCY9 SLC7A1 GPR158 PLP1 KCNA2 LRFN3 F3 SLITRK1 RTN4RL2 NECTIN1 CD44 TM9SF3 ALPL ITGA5 PRRT1 ACHE F2 TSPAN2 NECTIN3 STT3B ROBO1 PLXNB2 CNTN4 SLC2A13 ADAM23 CDH13 SLC4A1 PTPRD SLC39A6 SLC32A1 TFRC LRRC4C TMX4 SLC6A3 ATP13A1 LSAMP ADAM22 SLC6A7 JAM3 ITGA6 L1CAM CPM ITGA1 UBAC2 SCN4B LRRTM1 CSPG4 SLC2A3 BCAM SLC17A6 KCNJ10 OPALIN CYBB CD81 UNC5C TPBG KCNA1 LRP1 GPRC5B GRM5 GPR37L1 HLA-E GDPD2 EPHA4 CNR1 SUSD2 PTPRF NTM EPHB3 SV2A SLC39A10 GRIA3 LMBRD1 SLC1A3 SLC4A3 ICAM1 NTRK3 FAT4 ADAM11 PLXNA4 ITGB2 CKAP4 KCNMA1 CADM1 HSP90AA1 PCDHGA4 GJC3 GPM6B SLC6A1 APP IGSF1 PLXNA1 CD34 PLXNC1 ATP2B1 SLC9A1 CD47 NLGN3 HSPA2 NRXN1 ELFN2 GRM2 PILRB HEPACAM PLPPR4 FAM171A2 ATP1A3 HCN2 ICAM5 PTPRJ KCNQ2 GGT7 ATRN HSPA8 SLC4A4 GRIA2 TTYH3 PIGT ANO6 EPHA5 ATP1A2 ATP1B1 PRNP SLC22A23 PTPRZ1 ITGB1 GRM3 CHL1 MAGT1 GGT1 CADM2 SLC39A12 NEGR1 EMB ANXA1 VCAM1 PTPRA CSPG5 CXADR ACE SCN1A NFASC FCGR2B NEO1 LRRC8C FAM171B HLA-DQA1 NPTN SLC8A1 GRIA1 RNF150 TTYH1 ITGB8 HSP90AB1 SLC38A2 PAM TENM4 LAMP1 GPM6A SLITRK5 PLXNB1 SCN2A GABBR2 PTPRC CNTFR HYAL2 CNTN1 ADCY5 HLA-DRB5 TM7SF3 ROBO2 NCAM1 CA4 CNTN3 OMG NCAM2 PLXND1 IGSF21 LINGO1 CDH2 CBARP CNTN6 SLC14A1 SLC12A5 CNTNAP1 ADGRL3 ADCY3 P4HB PRRT3 SV2B TMX3 LRTM2 INSR ATP1B2 TRPV2 ANXA5 TMX1 HLA-DQB2 LRRC4B CACNG3 GRIN1 AQP4 SCARB2 PTGFRN SLC8A2 HCN1 PLXNA2 TMX2 SLC17A7 PODXL2 ITFG1 STX1A BSG KCNQ4 TMEM65 CD200 SCAMP5 SLC1A2 DAG1 HLA-A EFNB1 CDH10 CA14 IGSF3 DPP10 DPP6 SEZ6L2 PTPRS SORT1 SLC27A1 CLPTM1 NLGN2 ITGA3 C3 RPN1 GJA1 SYP ATP2B4

Column: pnas.2114456119.sd02.xlsx-3065-Ensembl_gene
Genes (338): NECTIN3 SLC12A7 GRID1 PKD2 CNTNAP1 MET NCAM2 NOTCH3 CD44 ATP1B3 HSPA8 HSP90AB1 ADGRV1 CADM4 NFASC HSPA5 ADAM2 CADM1 NLGN3 ADAM15 EPHA2 SEZ6L2 LRRTM2 LRRC8A CPM PIEZO1 TACR1 HLA-DRB1 PTPRJ ECE1 GPNMB SLC3A2 NTM MMP14 AMN BTN2A1 NPTN LYNX1 HYAL2 SLC12A2 CSPG4 DSG1 SLC30A1 THY1 GPR158 CDH23 IGSF3 PLAUR RGMA NLGN2 OCLN F2R PLXNA1 TTYH2 INSR NECTIN1 ITGA2 ITGB8 SCARF2 CLPTM1 SCARB1 DCBLD2 EFNB3 TMEM132B JAG1 BSG MEGF9 ANTXR1 MPZL1 NOTCH1 SCAP ITGB1 NTSR1 IL6ST SCARB2 CDC50A PLXNA4 FAM171A1 DPP6 PODXL LRFN1 APLP1 ITGA3 P2RX7 KIAA1549L HSP90AA1 ANO6 CXCR4 LRIG1 STT3B EPHA4 CNTN1 SLC4A4 IGSF8 LRRC4B PTTG1IP SORL1 ADGRL1 ADGRB1 CD276 NPC1 EFNB2 ITGA5 JAM2 ENPP1 NUP210 ADCY2 COMT SLC2A1 CNNM3 TBXA2R MEGF10 ADGRL3 ADGRB3 PLPP3 PODXL2 FREM2 ACP2 SLC44A2 ATP1B1 ITPRIP MRC2 SLC4A8 DDR2 ATP11C CDH2 GLIPR1 PLXNA3 LRFN3 SORCS3 SLC12A4 SORT1 SLC8A3 GPM6B HM13 ZDHHC5 VASN FLRT1 CD63 SLC52A2 CELSR2 LDLR LSAMP ANXA5 HLA-DPB1 BCAM MEGF8 CACHD1 PIGO ATP2B1 PTPRA CD46 FGFRL1 FAM171A2 SMO IL13RA2 CD180 PDGFRA GPC1 ROBO1 IGF1R SCN1A SDC1 SV2A CADM2 ASTN1 ERBB2 CLDN12 ADGRE5 DCHS1 LRRN2 TMX3 LRP1 NCAM1 IGF2R NLGN4X AQP4 NTRK3 ALK CXADR EDNRB JAM3 PCDH1 ATG9A DNER TFRC ITM2C PTPRF ADGRG1 CX3CL1 TTYH1 HLA-DRB5 NTRK2 PTK7 ADCY6 PVR SPPL2A QSOX2 ITGAV SLC12A6 ABCG2 ATP2B4 RPN1 CSPG5 TYRO3 CD59 NLGN1 LRRC8D TNFRSF10B DLL3 CNNM4 ITGA2B NOTCH2 FAM171B PCDHGC3 HLA-A CKAP4 NGFR PLXNB3 PTPRG CD99 RELL1 ITFG1 MDGA2 ADGRG6 PTH2R ELFN1 SLC1A3 PTPRK ALCAM NCSTN SEMA5A NEO1 PIGT PLXNB1 TENM4 NETO2 PLXNB2 LPAR1 ITGA7 TMEM9B P4HB NEMP1 IL1RAPL2 GPC4 ADAM23 EPHA3 SLC16A1 ADAM9 KIRREL1 CELSR3 CPD SLC22A5 CLCN3 TMEM63B SDC4 ATP13A1 SLC6A11 FLRT3 ADAM17 HLA-DRA MAGT1 SLC12A9 CNTFR DAG1 EPHB3 TMEM59 ANXA1 BMPR2 CDH4 PRRT3 PTGFRN SIRPA SEMA6D ATP7A MYOF SLC44A1 CFL1 ATRN SLC7A5 TPBG CELSR1 ITGB5 TMEM67 NRP2 MYADM FZD7 ADAM10 EFNB1 CD9 ATP1A3 EGFR ATP1A1 GJB1 PTPRZ1 GDPD2 SEMA4F TTYH3 APP BCAN SLC4A2 SLC1A4 SLC39A14 NECTIN2 CALCRL COLEC12 EPHB1 PTPRS AXL ASIC2 EPHB4 MCAM LNPEP IGDCC4 SLC19A1 DDR1 GGT7 CD99L2 OPCML IL1RAP CD47 ITGB4 SLC4A7 SLMAP NRCAM TMEM132A LRP8 ITGA6 XPR1 CRB2 ANXA2 LRFN4 ATP11A HEPACAM TM9SF3 CD151 SDK1 EPHB2

Column: pnas.2114456119.sd02.xlsx-3065-Symbol
Genes (344): SLC4A4 TMEM132A THY1 CNNM3 ATP2B4 HYAL2 DNER CX3CL1 LRFN3 MYADM BCAM PTPRJ PLAUR IGDCC4 HLA-DRB5 MEGF8 NECTIN3 APMAP SLC16A1 SMO EPHA3 NEO1 ALCAM PKD2 ELFN1 HLA-DRB3 TMEM120A EFNB3 EPHB2 CKAP4 FAM234A MCAM NOTCH2 ITFG1 SLC12A4 ADAM15 SLMAP PODXL2 PTH2R ALK ANXA1 GJB1 OPCML CSPG5 ADCY2 HLA-DPB1 CXADR EDNRB ADGRV1 NCSTN EPHB1 BSG JAG1 NCAM1 ADAM23 AQP4 SLC30A1 LRRN2 CD99 CD99L2 PLXNB2 TMEM67 GPC1 NLGN1 ANXA2 SEMA6D SCN1A ADGRB1 LPAR1 NLGN3 ACP2 PTPRF SPPL2A SLC4A2 HLA-C ASIC2 NFASC HEPACAM ITPRIP CNTNAP1 EPHB4 ITGB1 NLGN2 PCDH1 F2R FAM171A1 SLC22A5 ATRN ANO6 SLC12A9 NTRK3 ABCG2 ADGRG1 DLL3 SLC12A6 PLXNB3 ATP1A3 LRP1 OCLN NETO2 NRP2 CD44 P4HB ANXA5 IL1RAPL2 SCARA3 ITGB4 ENPP1 TMEM132B PVR FLRT3 ITGA2 SV2A TMEM59 SCARF2 ADGRG6 ROBO1 LRRTM2 NTRK2 NLGN4X HSP90AA1 SIRPA TTYH2 LRIG1 NOTCH3 SORT1 TYRO3 TMEM9B EGFR MEGF10 SLC12A2 RELL1 PLXNA4 PTGFRN ATG9A CACHD1 GPNMB CELSR1 PTPRA PLXNA3 NECTIN1 HLA-DRA QSOX2 SLC6A11 APP LNPEP GPR158 CNNM4 AXL PTPRZ1 PIGT XPR1 PLXNA1 GPC4 SLC19A1 IL1RAP APLP1 MAGT1 CD9 GLIPR1 DDR2 DCHS1 LRFN4 NUP210 PIGO ADGRL1 BCAN SEMA5A TM9SF3 CD276 BMPR2 PTPRS CD63 P2RX7 SDC1 ATP2B1 CSPG4 IL13RA2 SCAP GGT7 CD46 CPD DAG1 RPN1 MET ATP13A1 FREM2 CADM4 CRB2 ITGAV ITGA2B BTN2A1 IGF1R CNTFR HSPA8 JAM3 FZD7 COMT ANTXR1 SCARB1 TMX3 NCAM2 NOTCH1 HLA-A SLC1A4 LRRC4B PCDHGC3 ITM2C PLXNB1 SLC8A3 CXCR4 IGSF8 SLC12A7 PTK7 EFNB2 LRRC8A STT3B HM13 ADAM10 HLA-DRB1 ITGA3 SLC7A5 NEMP1 NTSR1 TTYH3 CADM2 CDC50A ITGA6 TPBG EFNB1 MDGA2 AMN CELSR2 FGFRL1 NPC1 ECE1 CADM1 SLC39A14 ATP7A MRC2 SLC44A1 COLEC12 NECTIN2 SLC3A2 DSG1 HSP90AB1 CDH2 TBXA2R SDC4 PODXL GRID1 INSR TTYH1 ADAM9 ATP1B3 PTPRK SCARB2 LRRC8D CLPTM1 ZDHHC5 GDPD2 KIRREL1 SEZ6L2 PIEZO1 LDLR LRFN1 NGFR DCBLD2 ITGB5 HLA-B ATP1B1 PTTG1IP SLC2A1 IGSF3 ERBB2 JAM2 ATP11A NPTN PTPRG PRRT3 DPP6 LRP8 ITGA5 TMEM63B LYNX1 FAM171B ADCY6 MYOF MPZL1 TNFRSF10B ITGB8 ATP1A1 NRCAM ADAM17 TACR1 CD47 CLDN12 HSPA5 CDH23 SLC4A8 CPM SEMA4F FAM171A2 PLPP3 VASN EPHA4 SDK1 SLC44A2 CALCRL EPHA2 IL6ST SLC1A3 SLC52A2 TFRC CFL1 DDR1 PDGFRA GPM6B KIAA1549L LSAMP NTM CD180 FLRT1 SORCS3 MEGF9 CD151 ATP11C CNTN1 ITGA7 ASTN1 ADGRB3 CD59 IGF2R SLC4A7 CLCN3 CDH4 ADAM2 CELSR3 ADGRL3 TENM4 SORL1 RGMA MMP14 EPHB3
